Paper: PMC7604532
Source: Rummagene, which extracts columns of genes from supplementary tables. Genes are given as human symbols even where the study used another organism, and not in the table's order.

Column: fnins-14-567129.nxml--Gene
Caption: the disease (reviewed in Puschmann, 2017; Deng et al., 2018; Blauwendraat et al., 2019) (**Table 1**)  Monogenic causes of Parkinson’s diseaseSNCALRRK2PRKNPINK1POLGPARK7ATP13A2GBAFBX07PLA2G6VPS35VPS13CSYNJ1DNAJC6DNAJC13TMEM230TWNKUCHL1HTRA2EIF4G1GIGYF2CHCHD2
Genes (22): VPS35 GBA1 DNAJC6 CHCHD2 PARK7 ATP13A2 UCHL1 TWNK DNAJC13 PRKN FBXO7 GIGYF2 VPS13C PLA2G6 HTRA2 SYNJ1 EIF4G1 TMEM230 LRRK2 POLG PINK1 SNCA
